Paper: PMC10967371
Gene lists read by software from the paper's tables and supplementary files (Rummagene). Names were converted to human gene symbols, whatever the organism studied; row order is not kept.

Column: antioxidants-13-00298.nxml-Table_1-Direct_Target_Genes
Genes (10): ATF3 ATF4 FTH1 GPX4 NFKB1 NQO1 STAT1 STAT3 TFAP2A TP53
